Source: Rummagene, which extracts columns of genes from supplementary tables. Genes are given as human symbols even where the study used another organism, and not in the table's order.

Genes (9): CST3, DAPK1, LDLR, MARK4, PITRM1, SORCS1, SORL1, TNK1, ZNF224
Column: v1.xml-Table_3-Gene

Paper: PMC5603247
